Paper: PMC12576751
Gene lists read by software from the paper's tables and supplementary files (Rummagene). Names were converted to human gene symbols, whatever the organism studied; row order is not kept.

Column: wjsc-17-10-110058.nxml-Table_3-Target
Genes (5): MAP3K1, ITGA1, TLR4, STAT1, PLCG1
